Paper: PMC9773466 (part 4 of 4)
Gene lists read by software from the paper's tables and supplementary files (Rummagene). Names were converted to human gene symbols, whatever the organism studied; row order is not kept.

Column: 40478_2022_1494_MOESM7_ESM.xlsx-14_datasets-Unnamed_10
Genes (56): ADAMTSL3, AHNAK, APOC1, ATF4, BIN1, CCP110, CD163L1, CHD5, CSRP1, DHFR, DPP7, ERBIN, EVA1C, FCGBP, FKBP4, GFAP, GPRC5B, HP1BP3, HTRA1, ITGB4, ITGB8, ITPKB, JUND, KCNH5, LINGO1, MID1IP1, MRAS, MYO1E, PER1, PIM3, PLCE1, PLEC, PLEKHA5, PLXNB1, PPA1, PTPRG, QDPR, RHPN1, RNF149, RPS19, RPS27, RPS28, RTF1, SLC26A3, SLC38A2, SLC5A11, SPP1, ST6GALNAC6, SYN1, SYNM, SYTL4, TMEM259, TMT1A, TPD52L2, VCAN, VSIG4

Column: 40478_2022_1494_MOESM7_ESM.xlsx-14_datasets-Unnamed_11
Genes (31): CABLES1, CARNS1, CCK, CIRBP, CNTNAP2, CYCS, DIO2, FRMD4A, GALR1, GPM6A, GRIA2, GRM3, KCNH8, KCNIP4, LDLRAD4, LRRC7, NDUFA8, NR4A2, NXPH2, PREX2, RAB3A, RALGAPA2, RLBP1, SAT1, SLC35D4, SLCO1C1, SMURF2, SST, STMN2, TSPAN7, WSB1

Column: 40478_2022_1494_MOESM7_ESM.xlsx-14_datasets-Unnamed_12
Genes (484): ABAT, ABCA8, ACSL6, ACSS1, ADCY1, ADCY2, ADD3, ADGRA1, ADGRL2, ADIRF, AEBP1, AGAP1, AGT, AHSA1, AJAP1, AKAP9, ALCAM, ALDOA, ALDOC, AMIGO1, ANK3, ANLN, AP1S1, APC, APLP2, APOE, APP, AQP4, ARID4A, ARL4C, ARL6IP1, ARL6IP4, ARPP19, ARX, ASAP1, ATF4, ATP13A2, ATP1A2, ATP1A3, ATP1B1, ATP2B4, ATP5IF1, ATP6V0E2, ATP6V1B2, ATP6V1F, ATP6V1G1, ATRX, B3GALT2, BAIAP3, BCL11B, BEX1, BEX4, BICD1, BIN1, BLTP1, C1QL1, C1QTNF4, CADM1, CADM2, CADM4, CADPS, CADPS2, CALB2, CALY, CAMK2A, CAMK2D, CAMK2N1, CAMTA1, CANX, CARNS1, CASD1, CBX5, CCDC186, CCN2, CCND2, CCNI, CD200, CDH8, CDK18, CDS2, CELF4, CEP15, CERCAM, CERS6, CES4A, CHD9, CHN2, CLDN11, CLSTN2, CLU, CNRIP1, CNST, CNTNAP2, CRIM1, CRMP1, CSNK1E, CSPG5, CSRP1, CST3, CSTF3, CTNND2, CTTNBP2, CXADR, CXCL14, CXXC4, CXXC5, CYCS, DDX17, DGKE, DNAJB6, DPP6, DTNA, EFR3B, EIF1, EIF1B, ELFN1, ELFN2, EMX2, ENC1, EPB41L3, ERBB4, ERMN, ETV1, EXTL3, FAIM2, FAM3C, FGF12, FGFR3, FHL1, FMNL2, FNBP1L, FOXG1, FRMPD4, FRYL, FTH1, FTL, FXYD1, FXYD7, FYN, GABARAPL2, GABRA5, GABRG2, GABRG3, GAD1, GAD2, GALNT17, GAP43, GAS6, GAS7, GCC2, GFAP, GGT7, GJA1, GLCCI1, GLUL, GMFB, GNAL, GNAS, GPR22, GPR37L1, GPRC5B, GPRIN3, GRIA4, GRIK2, GRK3, GRM5, GTF2I, GULP1, H3-3B, HCFC1R1, HCN1, HEPACAM, HIF3A, HLF, HNRNPA3, HPCAL1, HS3ST2, HSPA1A, HSPA4L, HTR2C, IFITM3, IGF1, IGFBP7, IL6ST, IPCEF1, IQSEC3, IRF2BP2, ISCU, ISLR, ITFG1, ITGA8, ITGB4, ITM2C, ITPKB, ITPRID2, KBTBD6, KCNAB1, KCNC1, KCND3, KCNIP2, KHDRBS3, KIDINS220, KIF21A, KLC1, KLHL3, LAMP5, LANCL1, LGI1, LHX6, LMTK1, LRRK1, LRRTM3, LSAMP, LUC7L3, MAF, MAG, MAP1B, MAP3K13, MAP4K4, MAP7, MAPK10, MAT2A, MCRIP2, MGAT4A, MGLL, MINDY2, MMP17, MOBP, MOSMO, MT-ATP6, MT-CO1, MT-CO2, MT-CO3, MT-ND2, MT-ND4, MT-ND4L, MT-ND5, MT1E, MT1F, MT1G, MT1X, MT2A, MTDH, MYO6, MYRF, MYT1L, NACC2, NAP1L3, NAP1L5, NBEA, NCAM1, NCOR1, NDFIP2, NDN, NDRG2, NDRG4, NEFH, NEFM, NEGR1, NELL2, NFIB, NKAIN2, NKX6-2, NLGN4X, NOVA1, NPNT, NR2F2, NR4A2, NRSN1, NRXN3, NSF, NSG1, NSG2, NSMF, NTRK2, NUAK1, NUCKS1, NUPR1, NXPH1, NXPH3, OSBPL8, PABPC1, PABPN1, PACS2, PARM1, PCDH10, PCDH18, PCDH19, PCDH8, PCLO, PCP4, PCSK1N, PCSK2, PDE1A, PDE4A, PEG10, PEG3, PFKP, PGM2L1, PHF20L1, PIK3R1, PKNOX2, PLCB1, PLCH1, PLEKHA1, PLK2, PLLP, PLP1, PLPP3, PLXNA4, PLXNB1, PNMA8A, PODXL2, PPFIA4, PPP1R14A, PPP1R9A, PPP2R2B, PPP3CA, PREPL, PRICKLE1, PRKAR1B, PROX1, PRUNE2, PTGDS, PTHLH, PTMA, PTPRD, PTPRT, PUM1, PURA, PUS7L, PVALB, R3HDM2, RAB26, RAB27B, RAB3C, RASAL2, RCAN2, RETREG1, REV3L, RGS12, RGS4, RIMS2, RNF115, RNF187, RNF220, RNPC3, ROBO3, RORB, RPH3A, RPL10, RPL18, RPL18A, RPL19, RPL21, RPL32, RPL41, RPL6, RPLP1, RPS18, RPS27, RPS3, RPS6, RPS8, RYR2, SAT1, SATB1, SATB2, SCAI, SCD5, SCN1A, SCN2B, SEC14L1, SEC61A1, SELENOM, SELENOP, SELENOW, SEMA3B, SEMA3E, SERPINE2, SEZ6, SEZ6L2, SH3BP5, SHTN1, SIRT2, SLC12A2, SLC14A1, SLC1A3, SLC23A2, SLC24A2, SLC25A29, SLC25A6, SLC30A3, SLC38A1, SLC4A10, SLC5A3, SLC6A1, SLC6A17, SLC7A8, SLF1, SLIT2, SMYD2, SNAP25, SNCA, SNCB, SNCG, SNRPN, SOBP, SON, SORBS1, SOX2, SOX6, SPARCL1, SPINT2, SPOCK2, SPOP, SPP1, SQSTM1, SRGAP3, SRP14, SRSF5, SSBP2, SSTR2, STMN2, STX1A, SULT4A1, SUSD4, SV2A, SVOP, SYN2, SYNJ1, SYNPR, SYT1, SYT5, TAC1, TAF1D, TBR1, TENM3, TERF1, TF, THSD7A, TIAM1, TIMP2, TIMP3, TLE4, TLE5, TLN2, TMA7, TMEM144, TMEM178A, TMEM35A, TMEM50B, TMEM63A, TMSB10, TMTC1, TOLLIP, TPT1, TRIM2, TSHZ2, TSPAN7, TSPYL1, TSPYL4, TTC9B, TTYH2, TUBA1B, UBE2QL1, UGT8, UNC5D, VIM, VPS41, VSTM2A, VSTM2L, WASF3, WDR6, WIPF3, WSB1, XKR4, XPOT, ZDHHC22, ZEB2, ZFHX3, ZFP36L1, ZNF385D, ZNF536

Column: 40478_2022_1494_MOESM7_ESM.xlsx-14_datasets-Unnamed_13
Genes (818): AAK1, ABAT, ABHD10, ABHD14B, ABI2, ABLIM2, ABR, ACO2, ACOT13, ACSL6, ACTA2, ACTN1, ACTN2, ACTN4, ACTR3B, ADCYAP1R1, ADD2, ADD3, ADH5, ADIRF, AFG3L2, AGAP2, AGAP3, AGK, AGRN, AHCYL1, AHNAK, AIFM1, AK1, AKAP12, AKAP5, AKR1A1, AKR1B1, AKR1C1, AKR1C3, AKR7A2, ALAD, ALDH5A1, ALDH9A1, ALDOA, ANK2, ANKFY1, ANKS1B, ANP32A, ANXA1, ANXA2, ANXA4, ANXA5, AP2A1, AP2A2, AP2B1, AP2M1, AP3B2, AP3D1, AP3M2, APOO, APP, AQP4, ARFGAP1, ARHGEF7, ARPC5, ARPP19, ASS1, ATAD1, ATAD3A, ATCAY, ATL1, ATL3, ATP12A, ATP1A1, ATP1A2, ATP1A3, ATP1B1, ATP1B2, ATP1B3, ATP2A2, ATP2B1, ATP2B2, ATP2B4, ATP5F1A, ATP5F1B, ATP5F1C, ATP5ME, ATP5MG, ATP5MK, ATP5PB, ATP5PD, ATP5PF, ATP5PO, ATP6V0A1, ATP6V0D1, ATP6V1A, ATP6V1B2, ATP6V1C1, ATP6V1D, ATP6V1F, ATP6V1G2, ATP6V1H, AUH, AVL9, B2M, BAG3, BAIAP2, BANF1, BASP1, BBOX1, BCAM, BCAS3, BDH1, BDH2, BGN, BLVRB, BSN, C1QB, C1QC, C4A, C4B, CA4, CACNA2D1, CADM1, CADM2, CADM3, CADPS, CALB1, CALD1, CAMK2A, CAMK2B, CAMK2D, CAMK4, CAMKV, CAP1, CAP2, CAPG, CAPN2, CAPNS1, CAPS, CAPZB, CASKIN1, CAV1, CAVIN1, CAVIN2, CCAR2, CCK, CD200, CD44, CD47, CD99, CD99L2, CDC42BPB, CDH13, CEND1, CHCHD3, CHCHD6, CHGB, CISD1, CIT, CKMT1A, CLIC1, CLTA, CLTB, CLTC, CLU, CMBL, CNBP, CNN3, CNRIP1, COA6, COL14A1, COL18A1, COL1A1, COL1A2, COL4A1, COL4A2, COL6A1, COL6A2, COL6A3, CORO1A, CORO2B, COTL1, COX17, COX4I1, COX5A, COX5B, COX6A1, COX6B1, COX7A2, COX7A2L, COX7C, COXFA4, CPLX1, CPLX2, CPNE3, CPNE4, CPNE5, CPNE6, CRABP1, CRACDL, CRAT, CRIP2, CRMP1, CROCC, CRYL1, CRYM, CS, CSPG5, CSRP1, CSTB, CTBP1, CTSD, CTTN, CYC1, CYCS, CYFIP2, DARS1, DBI, DBN1, DBNL, DBT, DCLK1, DDAH1, DDAH2, DDX17, DDX39B, DGKB, DKK3, DLAT, DLD, DLG2, DLG3, DLG4, DLGAP1, DLST, DMTN, DMXL2, DNAJB4, DNAJC5, DNAJC6, DNM1, DNM1L, DNM3, DPP10, DPP6, DPYSL3, DTNA, ECHS1, EEA1, EEF1A1, EFHD2, EHD1, EHD2, EIF4A1, EIF4B, ENO1, ENSA, EPB41L1, EPB41L3, EPHA4, EPHX1, EPN1, EPS15L1, ERC2, ERH, ERLIN2, ESD, ETFA, ETFB, EZR, F13A1, FABP5, FABP7, FAH, FAHD1, FAM162A, FAM81A, FARSA, FARSB, FBN1, FBXL16, FBXO2, FERMT2, FH, FHL1, FKBP1A, FLNA, FLOT2, FN3KRP, FUS, FXYD6, G6PD, GABBR1, GABBR2, GABRA1, GABRB1, GABRB2, GABRB3, GABRG2, GAD2, GAP43, GAPDH, GAS7, GATD3, GDA, GDAP1, GDAP1L1, GFAP, GJA1, GK, GLO1, GLOD4, GLS, GLUL, GMPR, GNA11, GNA13, GNAI1, GNAO1, GNAS, GNAZ, GNB5, GNG12, GNG4, GNPDA1, GPHN, GPM6A, GPM6B, GPR158, GPRIN1, GRIA1, GRIA2, GRIA3, GRIN2B, GRM3, GSK3A, GSN, GSTM2, GSTO1, GSTP1, GYG1, H1-0, H1-10, H1-4, H2AC19, H2AX, H2AZ2, H2BC14, H3-7, H4C1, HADHA, HADHB, HAPLN4, HDGF, HDGFL3, HEBP2, HEPACAM, HINT2, HK1, HMGB1, HNMT, HNRNPA0, HNRNPA1, HNRNPA2B1, HNRNPA3, HNRNPAB, HNRNPC, HNRNPD, HNRNPH2, HNRNPH3, HNRNPK, HNRNPL, HNRNPM, HNRNPR, HNRNPU, HNRNPUL2, HOMER1, HP1BP3, HPCA, HPCAL1, HPCAL4, HPRT1, HSPA1B, HSPA4L, HSPA9, HSPB1, HSPB6, HSPB8, HSPD1, HSPG2, HTRA1, IARS2, ICAM5, IDH1, IDH2, IDH3A, IDH3B, IDH3G, ILF3, ILK, IMMT, IMPA1, IMPDH2, IQGAP1, IQSEC1, IQSEC2, ISCU, ITGB1, ITPKA, ITPKB, JPT1, KHDRBS1, KHSRP, KIAA0513, KRAS, L1CAM, LAMA5, LAMB2, LAMC1, LANCL2, LASP1, LCP1, LDHB, LETM1, LGALS3, LHPP, LIMS1, LIN7A, LINGO1, LMNA, LMNB1, LMNB2, LONP1, LPP, LRPPRC, LTA4H, LY6H, LYRM4, MACROH2A1, MADD, MAL2, MAOB, MAP1A, MAP1B, MAP2, MAP2K6, MAP4, MAP6, MAP7D1, MAPK1, MAPK3, MAPRE3, MARCKS, MATR3, MDH2, ME3, MECP2, MFN2, MGLL, MLC1, MOB1A, MRPL12, MSN, MT-ATP6, MT-CO2, MT-ND1, MT-ND3, MT-ND5, MT2A, MTAP, MTCH2, MTHFD1, MTX1, MTX2, MYH11, MYH9, MYL12A, MYL6, MYL9, MYO1C, MYO5A, NAGK, NAMPT, NAPB, NCAM1, NCKAP1, NDUFA10, NDUFA11, NDUFA12, NDUFA13, NDUFA2, NDUFA5, NDUFA6, NDUFA7, NDUFA8, NDUFA9, NDUFAB1, NDUFB1, NDUFB10, NDUFB11, NDUFB2, NDUFB3, NDUFB4, NDUFB5, NDUFB7, NDUFB8, NDUFB9, NDUFC1, NDUFC2, NDUFS1, NDUFS2, NDUFS3, NDUFS4, NDUFS5, NDUFS6, NDUFS7, NDUFS8, NDUFV1, NDUFV2, NEBL, NECAB1, NECAB2, NECAP1, NECTIN1, NEGR1, NFS1, NGEF, NID1, NIPSNAP1, NIPSNAP2, NNT, NONO, NPC2, NPEPPS, NPTN, NPTX1, NPTXR, NRCAM, NRGN, NRN1, NRXN3, NT5DC3, NTRK2, NUCLEOLIN, NUMBL, OGDH, OGDHL, OGN, OGT, OLFM1, OPA1, OPA3, OPCML, OXCT1, OXR1, PACS1, PACSIN1, PADI2, PAFAH1B3, PAICS, PAK1, PAK3, PALM, PARK7, PARVA, PBXIP1, PC, PCCA, PCDH1, PCLO, PCP4, PCP4L1, PDE2A, PDHA1, PDHB, PDHX, PDK3, PDLIM5, PDXP, PEA15, PFN2, PGAM2, PGD, PGLS, PGM1, PGM2, PGM2L1, PHACTR1, PHB1, PHB2, PHGDH, PHPT1, PHYHD1, PHYHIP, PI4KA, PIP5K1C, PITHD1, PKIA, PKM, PLCB1, PLCD1, PLCD3, PLEC, PLSCR4, PLXNA1, PLXNA4, PLXNB1, PPFIA3, PPP1R1B, PPP1R2, PPP1R9B, PPP3CA, PPP3CB, PPP5C, PRDX1, PRDX3, PRDX6, PRELP, PRKAR2B, PRKCG, PRRT1, PRRT2, PSAT1, PSD3, PSIP1, PSMB1, PSME1, PSPC1, PTBP1, PTGR2, PTK2B, PTPRN, PURA, PVALB, PYGB, RAB12, RAB2A, RAB35, RAB3A, RAB3C, RAB3D, RAP2A, RAP2B, RBMX, RGS7, RIMS1, RPA1, RPH3A, RPN1, RPS6KA2, RRAS, RSU1, RTCB, RTN1, RTN3, RTN4, S100A10, S100A11, S100B, SAMM50, SARS2, SCAI, SCAMP1, SCAMP5, SCG2, SCN2A, SCN3B, SCO2, SCRN1, SDHA, SDHB, SEC14L2, SELENBP1, SEPTIN11, SEPTIN3, SEPTIN5, SEPTIN6, SERBP1, SERPINB6, SET, SFPQ, SFXN1, SGIP1, SGSM1, SGTB, SH3BGRL, SH3GL1, SH3GL2, SH3GL3, SH3GLB2, SHANK3, SIRPA, SIRT2, SLC12A5, SLC17A7, SLC1A2, SLC25A11, SLC25A12, SLC25A22, SLC25A3, SLC25A4, SLC25A5, SLC25A6, SLC2A1, SLC2A3, SLC30A3, SLC39A10, SLC4A10, SLC4A4, SLC6A17, SLC8A2, SMC1A, SNAP25, SNAP91, SNCA, SNCB, SNCG, SNRPD3, SNTA1, SNTB1, SNX4, SORBS2, SORD, SPP1, SPTAN1, SPTBN2, SQSTM1, SRI, SRSF1, SRSF2, SRSF3, SRSF7, STAT3, STK32C, STMN1, STMN2, STOM, STUM, STX1A, STX1B, STXBP1, STXBP5L, SUCLA2, SUCLG1, SV2A, SV2B, SYN1, SYN2, SYN3, SYNGAP1, SYNGR1, SYNGR3, SYNJ1, SYNPO, SYP, SYT1, SYT12, SYT2, SYT7, TAGLN, TAGLN2, TAGLN3, TARDBP, TBC1D24, TCEAL5, TGM2, TIMM10, TIMM13, TIMM44, TIMM8A, TIMM9, TINAGL1, TJP1, TJP2, TKT, TLN1, TLN2, TMEM11, TMEM126A, TMEM163, TMEM65, TMPO, TNS1, TOMM70, TPD52, TPM1, TPM2, TPP1, TSPAN7, TSPO, TUBB2B, TUFM, UBA1, UGP2, UQCR10, UQCRB, UQCRC1, UQCRC2, UQCRFS1, UQCRH, UQCRQ, VAMP2, VAPB, VAT1, VAT1L, VCL, VCP, VDAC1, VDAC2, VDAC3, VGF, VIM, VPS26B, VPS35, WASF1, WDR7, XRCC5, XRCC6, YWHAB, YWHAG, YWHAZ

Column: 40478_2022_1494_MOESM7_ESM.xlsx-14_datasets-Unnamed_14
Genes (49): APOE, ARPC1B, AXL, B2M, C1QA, C1QB, C1QC, C4A, C4B, CD63, CD9, CLU, CST3, CTSA, CTSB, CTSD, CTSH, CTSS, CTSZ, CX3CR1, CYBA, FCGR2A, FCGR2B, FCGR2C, GFAP, GNS, GPX4, GRN, GUSB, HEXA, HEXB, IGFBP5, ITGB5, ITM2B, LAPTM5, LGALS3BP, LGMN, LY86, LYZ, MAN2B1, MPEG1, NPC2, OLFML3, PLEK, PRDX6, S100A6, SERPINA3, TYROBP, VSIR

Column: 40478_2022_1494_MOESM7_ESM.xlsx-14_datasets-Unnamed_15
Genes (42): ANLN, APOD, ARRDC3, ASPA, BCAS1, BIN1, CARHSP1, CNP, CRYAB, EFHD1, ERMN, FA2H, FNBP1, GATM, GLTP, GSN, ITGB4, KIAA0930, LPAR1, MAG, MAL, MBP, MOBP, MOG, MYRF, NDRG1, NMRAL1, PDE8A, PHLDB1, PLEKHB1, PLIN3, PLLP, PLP1, PPP1R14A, SLC44A1, TF, TMEM63A, TPPP3, TSC22D4, TTYH2, UGT8, WSCD1

Column: 40478_2022_1494_MOESM9_ESM.xlsx-8_module_genes-Unnamed_1
Caption: a system level. To this end, we performed weighted gene co-expression network analysis (WGCNA) [1**9**]  Additional file 9: Table S8. The gene list of eight gene modules and their GO pathway analyses in our Visium SRT dataset. We also include the comparison and Fisher Exact test results by comparing 8 gene modules with 14 published AD-related gene lists in this table
Genes (94): ADD3, ADGRG1, ADIRF, AGT, AHCYL1, AHNAK, ALDH1L1, ALDH2, ALDH6A1, ALDOC, APOE, AQP4, ASPNAT, ATN1, ATP1A2, ATP1B2, BSG, CD59, CDIP1, CKB, CLU, CNN3, COPS9, COX7A1, CPE, CST3, DCXR, ENO1, EPHX1, ETNPPL, FAM107A, FXYD1, GJA1, GLUD1, GLUL, GNAI2, GPR37L1, GTF2I, HEPACAM, HLA-E, IGFBP7, IL6ST, ITM2B, ITM2C, KIF1A, LGALS3, LRRC8A, MAP4, MLC1, MT1E, MT1F, MT1G, MT1H, MT1M, MT1X, MT2A, MT3, NCS1, NDRG2, NEBL, NTRK2, PALM, PBXIP1, PDZD4, PLEC, PLPP3, PON2, PPP1R1B, PRDX1, PRKCA, PRXL2A, PTPRZ1, RAMP1, S100A13, SCRG1, SERPINE2, SLC14A1, SLC1A2, SLC1A3, SNTA1, SOX9, SPARCL1, SRI, STOM, TLE5, TMBIM6, TMT1A, TPD52L1, TTYH1, TUBB2B, TXNIP, VIM, VSIR, ZFP36L1

Column: 40478_2022_1494_MOESM9_ESM.xlsx-8_module_genes-Unnamed_2
Genes (84): ACTB, AIF1, APLNR, APOC1, C1QA, C1QB, C1QC, C1R, C3, CALR, CANX, CD163, CD44, CD63, CD81, CD99, CHI3L1, CHI3L2, CPNE6, CSTB, CTSB, CTSD, DDN, DNAJB1, DTNA, EEF2, EIF1, FCER1G, FCGBP, FCGR3A, FTL, GFAP, HLA-A, HLA-B, HLA-DRA, HNRNPC, HSP90AA1, HSP90B1, HSPA1A, HSPA5, HSPB1, HSPD1, HSPE1, IFITM2, IFITM3, ITGB4, LAPTM5, MGST1, MYL6, NPTXR, NUPR1, OST4, PCBP2, PEA15, PFN1, PGAM2, PLAAT4, PMP2, POLR2L, PPDPF, PTGES3, RACK1, RPL17, RPL23, RPL4, RPL7A, RPLP0, S100A10, S100A11, S100A8, S100A9, SEC11C, SERPINA3, SOD2, THRA, TIMP1, TIMP2, TMBIM1, TMSB4X, TPP1, TSPAN3, TUBA1A, VSIG4, YWHAE

Column: 40478_2022_1494_MOESM9_ESM.xlsx-8_module_genes-Unnamed_3
Genes (63): ABCA8, AIF1L, ANKRD40, APLP1, ATP5ME, CA2, CD22, CDC42EP1, CDK18, CDKN1C, CYB5R2, EEF1B2, ELOVL1, ERBB3, ERBIN, FAU, FGFR2, GLDN, HAPLN2, HHIP, KIF1C, LMTK1, LRP2, NACA, NICOL1, NINJ2, PAIP2B, PAQR6, PHLDB1, PLPP2, PREX1, PRR18, RASSF2, RBP7, RHOU, RPL19, RPL21, RPL22, RPL3, RPL8, RPL9, RPS12, RPS14, RPS17, RPS23, RPS27A, RPS3, RPS3A, RPS9, S1PR5, SEPTIN8, SGK1, SLAIN1, SLC38A2, SLC5A11, SOX10, SOX8, ST18, TMEM125, TMEM63A, UBA52, WNK1, ZCCHC24

Column: 40478_2022_1494_MOESM9_ESM.xlsx-8_module_genes-Unnamed_4
Genes (28): APOD, AQP1, B2M, BIN1, CD74, CRYAB, EEF1A1, FTH1, MTURN, PLEKHB1, PTMA, RPL13, RPL13A, RPL18, RPL28, RPL30, RPLP2, RPS11, RPS15, RPS19, RPS2, RPS6, RPS8, RPSA, SERF2, SPP1, TPT1, TSC22D4

Column: 40478_2022_1494_MOESM9_ESM.xlsx-8_module_genes-Unnamed_5
Genes (60): ANP32B, ARHGAP21, C21orf91, CDK2AP1, COL4A5, CSRP1, DOCK5, DST, EEF1D, EEF1G, FMNL2, FOLH1, FRMD4B, GAD1, GATM, GJC2, GPM6B, GPR62, GPRC5B, GREM1, GSN, H3-3A, H3-3B, HMGB1, HTRA1, KCNJ10, KIAA0930, KIF5B, LDB3, NAP1L1, NCAM1, PFDN5, PIEZO2, PKP4, PSAT1, RASGRP3, RGCC, RPL10A, RPL11, RPL18A, RPL36A, RPL36AL, RPL7, RPS13, RPS4X, RPS5, RPS7, SCD5, SEPTIN7, SET, SLC31A2, SORT1, SPOCK1, SPOCK3, TGFB3, TMC6, TMEM98, TPPP, TUBB4A, ZEB2

Column: 40478_2022_1494_MOESM9_ESM.xlsx-8_module_genes-Unnamed_6
Genes (367): ACOT7, ACTG1, ADCY1, ADD2, AGAP3, AK5, AMPH, ANK2, ANXA6, AP1S1, AP2M1, AP2S1, APBB1, APLP2, APP, ARF1, ARF3, ARL6IP1, ARPP19, ATCAY, ATL1, ATP1A1, ATP1A3, ATP1B1, ATP2A2, ATP2B1, ATP2B4, ATP5IF1, ATP6AP1, ATP6AP2, ATP6V0A1, ATP6V0B, ATP6V0C, ATP6V0E2, ATP6V1A, ATP6V1B2, ATP6V1D, ATP6V1E1, ATP6V1G2, ATP6V1H, ATP9A, B4GAT1, BAIAP2, BAIAP3, BASP1, BBLN, BCAP31, BEX1, BEX2, BEX3, BEX4, BLCAP, BMERB1, BSCL2, BSN, C1orf115, CABP1, CACNG3, CACYBP, CADPS, CALM1, CALM2, CALM3, CALY, CAMK2B, CAMK2D, CAMKK1, CAMKV, CAP2, CAPNS1, CCDC92, CDK5R1, CELF5, CEND1, CFL1, CHL1, CHN1, CHST1, CLSTN1, CLSTN2, CLTC, CNIH2, CNKSR2, CPLX2, CREG2, CRYM, CTXN1, CYFIP2, CYRIA, DCTN1, DHCR24, DIRAS2, DKK3, DMTN, DNAJA1, DNAJA4, DNM1, DOC2A, DPP6, DSTN, DYNC1I1, DYNLL1, DYNLL2, EEF1A2, EIF4A2, ELK1, ENC1, ENO2, ENTPD6, EPDR1, EPN1, EVL, FABP3, FAIM2, FBXL16, FBXO44, FBXW7, FKBP1A, FRRS1L, FXYD6, FXYD7, G3BP2, GABARAPL1, GABBR2, GABRA5, GABRB3, GABRG2, GALNT17, GAP43, GAPDH, GAS7, GDA, GDI1, GHITM, GLS, GNAO1, GNAS, GNG2, GNG3, GPI, GPM6A, GRB2, GRIA1, GRIA2, GRIN1, GUCY1B1, HK1, HOPX, HPCA, HPCAL1, HPCAL4, HSP90AB1, HSPA12A, HSPA8, HSPH1, IDS, INA, INPP5F, KCNAB2, KCNK1, KCNQ2, KIAA1549L, KIF3C, KIFAP3, KLC1, LDHA, LINGO1, LMO4, LONRF2, LY6E, LY6H, MAP1B, MAP1LC3A, MAP2, MAP2K1, MAPK1, MAPK10, MAPK8IP2, MAPK8IP3, MAPRE2, MAPRE3, MAST3, MBOAT7, MDH1, MDH2, MEF2C, MLLT11, MMD, MORF4L2, MRTFB, MTCH1, MTPN, NAP1L2, NAPB, NCALD, NCDN, NDFIP1, NDRG4, NECAB1, NEFL, NEFM, NEGR1, NELL2, NEUROD2, NGRN, NPDC1, NPTN, NPTX1, NRGN, NRXN1, NSF, NSG2, NUDT4, OAZ1, OGA, OLFM1, OTUB1, PACSIN1, PAK1, PCMT1, PCSK1N, PDE2A, PDP1, PDXP, PEBP1, PEG10, PFKP, PFN2, PGAM1, PGK1, PGM2L1, PGRMC1, PHYHIP, PI4KA, PIN1, PJA2, PKIA, PKM, PLD3, PLEKHB2, PLPPR4, PNCK, PNMA2, PNMA8A, PNMA8B, PPIA, PPP2R1A, PPP2R2C, PPP3CA, PPP3CB, PREPL, PRKACB, PRKAR1B, PRKCB, PRKCG, PRKCZ, PRNP, PRRT1, PRRT2, PSAP, PSD, PSD3, PTK2B, PTPRN, PTPRN2, RAB3A, RAB3C, RAB6B, RAP1GAP, RASD1, RBFOX1, REEP5, RGS4, RHBDD2, RTL8C, RTN1, RTN3, RTN4, RUNDC3A, SARAF, SCAMP5, SCG5, SCN2A, SCN3B, SERINC1, SERPINI1, SEZ6L2, SH3GL2, SIRPA, SKP1, SLC12A5, SLC17A7, SLC22A17, SLC25A22, SLC39A10, SLC60A1, SLIT1, SNAP25, SNAP91, SNCA, SNCB, SNCG, SNN, SNORC, SNRPN, SNU13, SOD1, SPINT2, SPRYD3, SPTAN1, SREBF2, ST8SIA3, STMN1, STMN2, STMN3, STX1A, STXBP1, SUB1, SULT4A1, SV2A, SV2B, SYN1, SYN2, SYNGR1, SYNGR3, SYNJ1, SYNPO, SYNPR, SYP, SYT1, SYT4, SYT7, TAGLN3, THY1, TMEM130, TMEM59L, TMSB10, TOLLIP, TPI1, TSPAN7, TSPYL1, TSPYL4, TTC9B, TUBA1B, TUBB, TUBB2A, TUBB4B, TYRO3, UBB, UBC, UCHL1, UNC13A, USP11, USP22, VAMP2, VDAC1, VSNL1, WASF1, YPEL3, YWHAB, YWHAG, YWHAH, YWHAZ, ZBTB18, ZER1, ZNF483, ZSCAN18

Column: 40478_2022_1494_MOESM9_ESM.xlsx-8_module_genes-Unnamed_7
Genes (73): ABCA2, AMER2, ANLN, BCAS1, BOK, CAPN3, CARNS1, CBR1, CD9, CERCAM, CLDN11, CLDND1, CNDP1, CNP, CNTN2, DAAM2, DBNDD2, DYNC1LI2, EDIL3, EFHD1, ENPP2, ERMN, EVI2A, FA2H, FAM107B, FEZ1, FGF1, GJB1, GPR37, HIPK2, HSPA2, KLK6, LAMP2, LHPP, LPAR1, MAG, MAL, MAP4K4, MARCKSL1, MBP, MID1IP1, MOBP, MOG, MYRF, NDRG1, NENF, NKX6-2, OPALIN, PCSK6, PIP4K2A, PLAAT3, PLEKHH1, PLLP, PLP1, PPP1R14A, PTGDS, PTP4A2, QDPR, QKI, RNASE1, SCD, SELENOP, SEPTIN4, SHTN1, SIRT2, SLC44A1, SLCO1A2, SUN2, TF, TMEM144, TP53INP2, TTYH2, UGT8
